Source: Rummagene, which extracts columns of genes from supplementary tables. Genes are given as human symbols even where the study used another organism, and not in the table's order.

Genes (1666): DCTN1, QTRT1, FBP1, ZNF488, PITPNM3, RPL18A, ZCCHC14, PDXK, VPS28, CXCL1, ACOT11, ZSWIM3, MTNAP1, PDK4, CHERP, AP1M2, TMEM250, RPS6KA3, HSBP1L1, MAPKBP1, TRIP10, XYLT1, AXIN2, EPHA2, TOR4A, USP54, PRRC2C, CSNK2B, FYCO1, SDR42E1, ZC3H7B, RHBDD2, MAPK9, SPTBN5, TRANK1, CCDC17, ZKSCAN1, ABCD1, KLF5, RHOD, STAT5A, ARHGEF11, MEPCE, SCAND1, PPP3R1, ZNF836, LIMD1, NHERF2, TAOK2, RPL37A, SEMA6C, KMT2D, PNPO, SACK1G, PDE9A, KCTD20, LMNTD2, SMG5, AJUBA, CCDC144A, HMGA1, SMG6, BCR, TMEM248, HNRNPC, ADCY9, ISG20, ZNF217, SPEN, BCL2L1, PSMB6, TNRC6A, EEIG1, CXCL6, DUSP10, GRK2, KIF1B, CDC50A, RPS28, NFE2L2, H3-3B, TMEM87B, RPL18, LAMP1, HSPBP1, OSBPL5, NFKBIA, ALG12, LGALSL, PAFAH1B3, SLF2, MYADM, MRPL14, TRPV1, MZT2B, TSPO, HIBADH, AGPAT2, RAC2, PLAC9, MYOM1, PEAK1, FCHSD1, RALGAPA2, RBPMS, BTBD9, ARL4A, AQP5, ADRB1, PATL1, C11orf86, SPCS1, SLC25A25, GFPT1, PNRC1, CYSTM1, FLNB, DGKQ, TRA2B, NUAK1, BCL9L, DISP1, PPDPF, RNF39, RAP1B, ZBTB42, ACVRL1, LRP1, PML, MZT2A, LRATD2, MAPRE3, LY75, ITM2B, PSAT1, IRAK2, CDC42EP5, RPL35, ACACB, KLHL18, DLG5, ATP6V1G1, INO80C, PIH1D1, SLC26A2, SMS, FBXL15, HNRNPR, RGMB, RHOC, TAPBP, TMPRSS2, MKNK2, CLDN12, IL6R, RPS26, CPT1A, NLRX1, ZNF106, H2AC13, NAA10, ERLEC1, HLA-A, ACOX2, LGALS9, ARPIN, GCH1, EPPK1, COA7, ZNF616, ST13, PABPC1, TAGLN, CD99, TRIM56, PTPRF, KRT15, ZNF512B, RRAS2, SET, TMED7, SLC6A19, NCCRP1, IGSF5, SBDS, ZBTB25, PPM1G, RPS19BP1, MAPK8IP3, BCL6, SCRN1, TOX3, QPCT, RAC1, BIRC3, RCN3, LRRK1, DNASE1, CASK, BABAM1, TOPORS, NEURL4, PRKD3, MAST3, SLC36A1, CUTA, PIEZO1, ZNF160, SECTM1, TIFA, ZGPAT, PREP, UBE2A, TSPAN1, ZC3H12A, AP2S1, TAX1BP3, DTX4, STK3, PTGES, MXD1, MLH3, ATP6V1F, HNRNPH2, SH3BGRL3, STX11, CLTA, ARPC1A, ZNF607, COA8, RCAN1, NPIPB15, ERH, CPSF6, MDN1, WTAP, FAM174C, MTCL2, PINK1, GATM, ZDBF2, CERK, SCARF1, CRABP2, SACK1B, BPTF, FXYD5, SACK1E, ZNF708, SPTB, HOXA9, LZTS3, TBC1D14, CUL7, CHRNA10, ANKRD44, CSTB, SACK1F, SEC24C, SPHK2, FSIP2, HMGB2, GALNT10, B4GALNT3, SHROOM1, PPP1R14D, CHCHD5, CCDC124, STMP1, NOS2, TRIM66, TUFT1, ZFTA, CDX1, ZSWIM8, FAM151A, IL1B, CCDC93, OPLAH, KLHL36, TONSL, RANBP6, PDLIM1, MGAT5, HDGF, PABIR2, MYO7B, CCL14, TPD52, CASZ1, LOC102724428, NCOA5, ZFP91, PYROXD2, EXT1, RGS2, NCOR2, GPI, NBEAL1, CPEB4, VSIG10, PSKH1, KIF13B, GADD45A, MIER3, CD52, B4GALT3, MIDEAS, HNRNPD, ATXN7L3, PARM1, AVIL, FBXL18, RPL13, HTR2B, CCDC142, EIF5A, MUC13, JAG1, EXTL3, MGAT3, ZNF175, GPRC5C, IER3, ZMPSTE24, THRA, KREMEN1, NVL, TIPARP, GMDS, ZNF862, RPL38, ATP6AP2, RALA, QRICH2, KRCC1, ESRP2, IL18BP, C22orf23, EIF5B, UBN1, ZNF428, SLC26A3, GNA11, MAT2A, TMEM160, TBC1D16, TUBA3D, KCNMB3, GAB2, THBS1, MUC3A, RIN2, UBE2D1, PTGER4, HOOK2, ZNF770, CAV1, ADM, SLC20A1, NENF, NACC1, FADD, PSTPIP1, ZSCAN31, HCFC1R1, PLK3, LCMT2, TUBAL3, NFKBID, RPL27A, MED22, NFIB, YEATS2, TNFRSF12A, PPFIA4, HTT, COMTD1, DRC10, MAPK1IP1L, PPARA, RBM7, CLIP3, ARRDC3, ERVK3-1, KLF13, TRAPPC6B, TMEM184A, KCNG1, AGPAT3, CUL9, FAM217B, PLB1, ZNF664, JRK, CEBPD, ETV7, MYBPC1, ALDOA, MTF1, PHLDB2, DNMBP, ALDH1A3, COQ10B, CLCN2, CSF2, SPG21, ARTN, SH3BGRL2, ATXN1L, IGFBP1, RARRES1, RAB11FIP4, ATP11A, ZNF439, SOX13, TUBGCP6, HSD3B1, JMJD7-PLA2G4B, C8orf74, GOLT1A, TMEM208, UBALD2, FTL, PLEC, ZNF605, ARFIP2, PPARGC1B, SNX16, SLC9A8, PDLIM5, RAB12, NDUFB10, CLCN5, PFDN6, FASN, TMEM33, RNF123, SPRTN, PDZD2, ARHGEF37, SERPINB9, ASPHD1, CAMK2D, LSS, PRDM16, DNAH12, DUSP5, VPS13D, SFN, CEBPB, EIF4EBP1, HPS6, FGFBP1, KIF1C, TOM1L2, CEP170B, LAMA1, SMIM22, SLC22A13, CCL22, VARS2, AGO2, ANKRD52, CD44, PLLP, ZNF75A, NECTIN4, MAP3K14, DENND1C, GBE1, GCN1, SHISAL1, NEURL3, LUZP1, ECT2, SLC7A5, EIF3K, MFAP4, SDCBP2, FEM1B, ZNF524, SLMAP, ODC1, STAB2, PFDN2, PAXX, MYH7B, KIAA0513, TUBB, IRAK1, GRINA, FMO4, MAP2K3, AXL, TTC28, PHYKPL, CLK1, UBTF, CCNI, ZNF132, ELOB, SEC24A, ANO6, UPP1, RANBP9, DUOXA1, PCDH1, UBE2I, RNF145, EDF1, MSANTD3, ATP6V0B, OTUD1, SELENOH, ZSCAN30, GPM6B, COPE, SLC4A2, CUEDC1, ST3GAL4, OLFM4, FEZ2, KIAA1217, STX4, BRI3, CTNNA1, PSME1, CAMKK2, SH3RF3, RPS27A, SOWAHB, MICOS13, GPR153, ACACA, NISCH, PLAUR, RPS19, FBL, TNFRSF10D, RHOB, UNC119, NLRP2, RBP5, ZC3H12C, HDAC4, RBM20, PERP, NAA40, MICAL2, PGBD2, ARL5B, PLAU, AKT2, EVPL, VAMP2, KSR1, CXCL3, NCEH1, STX19, PGP, RAB21, COMMD4, TNFRSF9, SRSF5, NOP9, CCDC91, NR1I2, CDC42EP2, USP14, HEATR4, MIB2, MRPL23, NPC2, DOP1A, TIMM13, ARPC5L, FAN1, NHSL3, HAS3, NINJ1, CTDNEP1, MAP1LC3B, ANG, LAMTOR2, ZNF623, CEBPA, RAB5C, BNIP5, ENGASE, MCM3AP, HEBP1, NABP1, SRF, MRPL28, WSCD1, FBXO41, TNFSF9, B4GALT1, EREG, AIP, TRAM2, LY6E, ZNF445, MAVS, FRY, PSMC3, DOCK6, FAU, CCN2, TMEM94, TSTD2, NSD1, ZBTB47, HECA, DGKZ, PEX11A, GCOM1, PITX2, MTERF1, CLEC2D, SOX12, RHOV, INKA2, CFAP410, GRAMD4, ZBED1, IQCN, EFR3A, PPP1R2, CAMTA2, GOLGA1, ZNF823, SLC35A1, RAB18, VAPA, CBX4, RAP1GAP2, TRIM16, CHMP4B, TNFRSF11A, C2CD4A, F3, CDIPT, SYT7, ZNF696, NTN4, CA3, VDAC1, ZBTB37, HRAS, NF2, NBPF12, RORC, AP3S2, PALLD, REXO1, NICOL1, TPRA1, UBE2G1, RBSN, CST3, GNB1, PMS2, GLUL, TGFBI, FAM234A, TIMP1, RAB6A, PRSS3, TTYH3, ISX, PTBP3, ZNF813, SZT2, ERRFI1, TM6SF2, ZNF253, ZG16, NYNRIN, PHLDA1, PIM3, SULT1C3, AGRN, KDSR, RGP1, CDC42BPG, MLLT6, SEC24B, OPA3, SARM1, WDR26, SHMT2, MOGAT2, PRR13, SQOR, TAB2, DPY19L3, DDAH2, RPS17, PTGES3, NIPAL1, VAMP8, TRIM15, FASTKD5, USP34, HSPA1B, TTN, GGCT, SLC45A4, TSPAN17, ENC1, ECE1, SLC24A1, CACNA1D, CDKN1B, ZBED4, KCNAB2, EPC1, KDELR1, HECTD1, SLC9A3, FASTKD1, MAMDC4, ADCY6, LTBP3, BRF2, CTSD, ID2, SLC35E2B, ARL14, SMYD4, NFKBIE, GNA12, TLK1, POLE, ZFAND6, LSMEM1, CDC42BPB, RAB25, PRKCZ, RPP25, ZNF44, CMTM4, C2CD2, TTC7A, PLEKHH1, RHCG, RTN3, TMEM171, DGCR8, TMEM164, RASD2, ITPR3, ZNF383, BTG1, GCNT4, MON1B, ALPK1, FBXO32, DSTN, ABCA2, CA13, SLC45A3, ZNF274, MYO18A, CMPK1, USP10, PKD1, STX10, ZNF302, OSBPL7, FAM50A, AMH, ZNF493, RTN4, ZBTB40, RNF186, TEF, LRRFIP1, RAD21, SLC22A23, ARPC5, ZNF510, PMAIP1, MAB21L3, CLCN7, TOP1, PGPEP1, STAG3, SRSF2, ELFN2, RIC8A, ZFP36L1, GPAA1, PABPN1, ATXN2, PIP4K2B, XPO6, PDAP1, BCL2A1, EDN2, ARHGAP35, ZNF276, IFNGR1, HNRNPK, PPP3CB, PFN1, PLCD3, PTP4A1, COTL1, HERC2, SEMA3C, POFUT3, MDK, TSC2, ANKRD11, GPC4, CTSZ, JPT1, TIMM17B, RPAP1, NECAP2, SLCO1B3, AMIGO1, TET3, S100A10, OVOL1, ABHD3, FOSL1, IRGQ, PPP1R35, WEE1, NR2C2, GNAS, MTMR4, ZNF496, G0S2, PPP2CA, SERPINA3, SETD3, NEDD4L, COX8A, SLC5A3, CMTM3, IL1A, MTHFR, CHDH, PRKAB2, UBE2B, MORN1, HS3ST1, PLEKHA2, COPS6, SNRNP48, BICD2, RPL22L1, AKAP13, MRPS35, HIF1AN, NME3, PACS2, YWHAG, UBE2M, BBC3, PLP2, PLCG1, ZNF891, NBPF20, MAST2, KIF16B, BHLHE40, TOMM40L, DUSP3, RASSF6, MSRA, ZBTB7B, TLN1, DNAJC14, AQP11, EHBP1L1, STK35, SDC4, DDIT4, DCAF15, CCDC85C, GSKIP, IDH3G, SCAMP3, MAP2K1, DIP2A, CDX2, ACVR1B, IGF1R, TANC2, DHRS4L2, EEF2K, CLDN1, PHRF1, ATP2A1, CCDC9B, TFPI, CITED4, GPR35, RASSF10, ITPRIPL2, C17orf67, DENND4B, AUP1, KATNIP, FKBP1A, RAB11FIP3, LURAP1L, MLXIP, FDPS, PNPLA6, CTDSP2, BATF2, MYH14, TSPAN3, TECPR1, MASP2, PARL, CXCL2, CHAC1, CFL1, RDH13, NIPAL3, CAPN15, SNF8, RPL8, MAN2A2, MIS12, TMCO4, TAF10, KMT2B, LIF, KDM4A, NDUFAF3, AKAP3, NUTF2, UBAC2, MYCBP, KIFC3, SLC30A7, PLXNB1, HNRNPA3, CIC, PITPNM1, PSMA2, CHD9, C9orf78, HERC1, TEP1, MINK1, SLPI, DNAH1, UBQLN1, RND1, ZNF417, PHLDB1, SCD5, ZNF654, TAP2, ZNF350, ST3GAL1, HPX, ZNF518A, CEACAM5, PRRG1, ZNF514, PER1, AJM1, ETS1, PCNX3, SF3B2, INAVA, ZNF561, SRXN1, ZFHX3, GBA2, UNC5B, BAD, CYSRT1, SLC2A1, PCSK7, ADGRL1, ATP5MC2, USP38, ATP6V1A, HJURP, NOCT, CRACD, UGCG, NTN1, ARHGAP45, PLPP2, ACER2, MIEF1, AREG, UNC119B, ANAPC11, GOLPH3, ECHS1, CRAMP1, TTLL10, CD24, CDC34, SAMD13, UNC13B, UBXN1, CDV3, MYRF, CHMP2B, BTAF1, CABLES1, PAM, LMTK1, NTHL1, HCFC1, SNX19, BIK, WDTC1, CD81, SOCS7, PCBP2, UBE2E3, RAPGEF1, SMPD3, SPINT2, TFG, MAPKAPK3, SLC25A15, MMP14, SYT5, DDAH1, ZHX3, SLC6A12, LDAF1, ZFAND5, RASSF5, HSPA1A, PSD4, RBM27, GPS1, ZNF552, SGMS1, CDA, CTIF, PTPRB, DAPK1, GABARAPL2, TSEN2, AK4, RAB3D, TMEM41B, ZBTB4, CA2, ZYX, REG4, NPTN, HILPDA, UBE2S, WDR81, SNRPB, EMP2, NFKB2, ABCB11, NAMPT, CPEB2, CCND2, SH3PXD2A, CNNM3, POLR2J, SH3BP5L, RHEB, TFF3, COX16, PLEKHA6, CHD3, VAMP5, TPP1, HNRNPDL, PXDC1, ZNF646, JUN, DLGAP5, ARF1, MTPN, SMIM3, RPS16, MTMR3, FCGBP, DRAM1, MTHFD2, SFI1, GALNS, PLOD2, CAD, RAB13, SMAD2, ZZEF1, RPL28, CYP2F1, TFIP11, CCDC57, RNASEL, DBNDD2, PITPNM2, MYO9B, RAB7A, MLF2, MT1E, LACTB, KLK1, RAP2C, CCNF, ZNF740, COX6A1, OTULINL, PRDM1, POLR1H, MPRIP, PHLDA2, RAB11FIP5, HIF1A, LSM14A, MARCKSL1, CEL, CHCHD10, SMG1, P2RY2, RNF43, RPS3, CCL20, MMP25, KCNJ14, HBEGF, ALCAM, CYP26B1, BLTP2, PLA2G4F, TUSC2, DNAJB6, B3GALT5, GADD45B, ZXDC, SNTB1, CDH1, SCRIB, SNX30, HNF4A, IQCE, KIF5A, BCL3, TNXB, PDLIM4, PDZK1IP1, PCF11, SSH1, KCNC4, ICE1, PPP1R12B, CBLC, PRR5L, ZNF721, RTL10, PPP1R11, ZSCAN25, TPGS1, NDUFA11, DGKE, IFITM3, TBL1XR1, IQANK1, GPRIN1, ZSCAN20, TSC22D1, PCBP4, LTO1, MMP24, NFAT5, MYO9A, HLA-E, MYZAP, BAHCC1, ELAVL1, NACC2, ASTE1, ENO2, CASP8AP2, CCL15, RPL7A, SBF1, CBR1, SPPL3, KRT14, RPS9, GAN, RELA, FOXK1, S100A11, NCKAP1, PDE4C, PTAFR, PSMC5, LASP1NB, ACTG1, COL5A3, TBC1D10A, BMP8A, MZF1, ICAM1, GRAMD1B, ARPC4, VANGL1, PRNP, LLGL1, SPTBN2, RNF213, MAFK, HELZ2, MCU, VKORC1, C5orf15, RAD23B, TAF3, CPLANE1, CD74, PLEKHA7, TMEM238, MYOM3, KLHL42, CEP192, ANKZF1, KIF21B, LARGE1, MFNG, TNRC18, DISP2, CX3CL1, TRIP11, ALDH2, SAP30L, FSTL3, TMCC1, PBX4, PLEK2, HES4, DIDO1, SAV1, NDUFA5, RNF126, UBE2K, GUCA2A, AKR1B15, S100A14, CSF1, PWWP3A, DSC2, VPS37B, MYH7, MUC6, GIGYF1, HOXB3, WASHC4, SERF2, ZNF710, C6orf136, TMEM41A, SMIM15, PRKG2, FAM53C, KRT18, EMC8, RXRA, ZNF16, MCF2L, SLC25A34, UFL1, FAM53B, PPP1R3D, DPM2, MAFF, RABAC1, AEBP2, ATF3, RAB9A, TARDBP, ZKSCAN3, RIMS3, TNFAIP8, DCST2, ATP2A3, MTCL1, CYTH3, KCNF1, RPS6KC1, BPGM, S100A16, BAMBI, CXXC5, BAIAP2L2, SRCAP, CYB561D1, LPIN3, FOXO1, RUSC2, POLR2A, SULT2B1, ABL1, NR1H4, FGF19, MFAP3, RECQL5, PIN1, UVSSA, SKP1, FHIP1B, ZFP3, PSENEN, TCIM, RIPK2, TMEM229B, PLXNA3, BARX2, SYNPO, ANAPC2, PLXNA1, LYPLA2, TLN2, GNB2, GATA6, MYL9, DGKD, SLC16A1, LETM1, PRPF31, TRAF1, STAU1, C1orf226, BAZ1A, FURIN, FAM168B, DDX20, LRATD1, MEGF11, POM121, WDR83OS, TXNRD1, SMIM24, MORF4L1, FOXM1, BLOC1S1, CHST2, TFCP2L1, PDPK1, NUB1, MIGA2, TRAF3, POLG, NKX3-1, SPAG7, B4GAT1, RTL6, ZNF846, SDCBP, MUC5B, LYN, ANKS6, HSD17B10, CYCS, PIP5K1C, ATP5F1D, MYO1A, BABAM2, MDH2, SEMA7A, SNX15, SGSM2, IMMT, RAB5A, TRIM40, PARVA, INTS1, BRD3, USP35, NFKB1, RPS15, ZFC3H1, AGAP1, BBLN, TECPR2, GUK1, PMP22, WASF2, PGD, STK39, CYP1A1, SACK1H, GASK1B, MLEC, ELF4, GJB3, IFFO2, NFKBIB, LRRC42, BID, RRAD, CDKN1A, SERPINE2, TMOD3, ABHD14B, MRPS6, BRPF3, CRYBG3, CXCL8, ADAM22, PPP1R15A, RB1, OAZ1, RPS5, CANX, TSC22D3, RPL19, ARAP1, CLEC18B, INPP5J, ARMCX4, PSMA1, HLA-B, TRIM17, OTUB1, MYO6, RNASE1, SLX4, NT5DC2, EPHA10, PPP1R3G, KCNC3, ADAMTSL4, C2CD4B, ACTB, HM13, SLC1A5, KCNK1, ZNF395, SELENOK, HDGFL2, GPR17, ETV6, RHBDL2, MAP3K8, PSD3, TRAF3IP2, FOXP1, NEURL1B, RPL13A, CLMN, PLCXD2, YWHAZ, LDLR, CCSER2, NATD1, DENND11, TNFAIP3, PARD6B, ME1, PDXP, KLHL31, DAB2IP, ARL4C, YOD1, DLL4, BHLHE41, RALY, RPS15A, NCAPD2, UBE2F, SETD1B, IFNGR2, MCRIP1, KHDC4, APRT, ATP13A2, MMP24OS, MMD, BNIP3L, LHFPL2, ATP7B, UPK3A, SPIN4, IBA57, CHST6, VEGFA, DRD1, NR1D1, ATP6V1H, TNIP1, SUDS3, NWD1, ARL6IP1, RAB1A, GDF15, H6PD, RPL36, TBC1D13, FER, MUC1, IRF7, KDELR2, SAMD12, PICALM, NDUFS6, HTR6, PHLDA3, AFTPH, PPP1R10, PDIA3, ERP44, MAX, ATP1B1, LRP5, METTL26, EXOC7, DNAJC5, USP40, ANKFY1, EIF5, CD83, PRDX3, IL17C, MEF2C, SMIM5, KRT17, DDX39A, KHNYN, UBR4, PPP4R2, REPIN1, SERTAD2, PCSK6, TNRC6B, CCL2, TRIB2, RGL4, CBX6, TNF, GEM, STARD10, ECH1, RPL3, PPP1R15B, UBE2Z, H1-10, ACVR2B, WIPF3, DAP, ZFP36, HTR1D, PTPN12, FSCN2, USP22, GRB7, CSPG4, ETHE1, RBFOX2, NUAK2, MARCKS, RYBP, SLC44A4, TRPV2, NCBP2AS2, RPS2, EHD1, SYPL1, LMAN1, DNHD1, CA9, PSMB2, EBP, TMPRSS3, ABR, LASP1, CORO7, JUNB, TMED10, DYNLRB1, CCDC28A, NCOA7, DNMT3A, CNN3, LIMS2, ZNF124, TGFA, MLANA, IRF1, GOLGA3, KIF7, NAPEPLD, RSKR, RUSF1, PHKA2, ISG15, LRCH4, ELOVL5, FERRY3, EDC3, SLC2A6, ZC3H4, NDST1, R3HDM4, WASL, PAK1, RAB2A, SAT2, LCN2, EHMT2, SREBF2, ZNHIT1, TMPRSS6, ISOC2, PLEKHM2, CCDC88C, FBXO9, ATF4, CAB39, PSMB4, MUC12, NPHP4, H2AC11, CYP2B6, RNF128, MAU2, SKI, TMBIM1, DIP2C, SLC25A22, MEGF8, PELI1, KDM4B, PHETA1, ARFIP1, RAB14, INTS3, RPLP1, HIPK2, MB21D2, NUDC, PIM1, IGFL1, TYRO3, PRRC2A, POMT2, HIGD2A, CLIC1, LSM4, ABHD6, GSTP1, SMCR8, GARS1, GADD45GIP1, UBAP1L, TNFAIP2, UBE2H, LGMN
Column: ppat.1008851.s009.xlsx-Sig_genes_Colon-GeneID
Caption: a trend observed for all E. coli pathotypes or strains assessed (S1B Fig, S1and **S2**)  Differentially Expressed Gene Signature in HIEs.(XLSX)  Click here for additional data file

Genes (1678): CCDC17, KCNJ14, ARPC5, CPT1A, LRP1, MYH14, MYH7B, SERPINB9, EHD1, CDKN1B, LGMN, SULT2B1, SACK1G, HLA-B, EPPK1, NDUFA11, SAT2, KCNAB2, NT5DC2, PPP4R2, HNRNPH2, GATM, FAM174C, RALY, UBALD2, SLC35A1, GCNT4, SCAND1, RHBDD2, SPHK2, BPGM, PLXNB1, VAMP2, CYP2F1, ECH1, LUZP1, TNXB, PMP22, RBM27, SCRN1, THRA, NCBP2AS2, HCFC1, PARM1, GNA11, IER3, CHCHD10, GMDS, PPP1R2, DUSP3, TNRC6B, PAXX, SLMAP, RAB7A, ZNF132, CSF2, CXXC5, CCNF, MT-CO3, PMAIP1, FOXK1, NCCRP1, PPP3CB, RPS16, ACACA, MUC5B, MTCL1, PSD4, OPA3, CHCHD5, CCDC142, HILPDA, R3HDM4, AJUBA, STX4, CMTM4, ALG12, TMPRSS2, IL1A, DLGAP5, EMP2, BIRC3, WTAP, TMEM160, C17orf67, CRAMP1, HRAS, SCRIB, SMIM15, BTG1, LY6E, GRB7, JAG1, MYBPC1, MMP24OS, SACK1B, SH3BGRL3, KIAA1217, DYNLRB1, KCTD20, CYSRT1, MYO7B, NACC2, MT-ND2, PDLIM4, TRAF3, ZC3H4, PCSK7, USP35, ARHGAP45, RAB5C, ARL4A, SNX16, ST3GAL1, IFFO2, MDN1, ZNF607, HSPA1B, HOOK2, RPL22L1, DAP, EFR3A, NUTF2, LZTS3, ODC1, MXD1, BABAM2, GBA2, MEF2C, ANKZF1, SLC6A12, FAM168B, HNRNPK, PRNP, PDK4, TSPAN17, MYO1A, KRT15, ANAPC11, LYPLA2, SAV1, SKI, WASF2, BMP8A, ITM2B, NECAP2, ZNF524, MORF4L1, FER, ERVK3-1, PRKCZ, MTMR4, DNAH12, VARS2, CCL14, PALLD, EIF5B, ARF1, CCL20, RASSF6, SMAD2, NEURL4, NACC1, AP1M2, FERRY3, ATF4, PLP2, HDAC4, ERP44, HIF1AN, KCNC3, SEMA3C, RHCG, CIC, NISCH, VPS37B, TSPO, PLAU, MB21D2, ANKRD44, CA13, SH3BP5L, MT-ATP8, SRSF5, TTC28, STK35, SMG1, DLG5, OLFM4, CITED4, PTP4A1, RNF128, ZFHX3, RPS26, FADD, WDR26, TFF3, CA2, IL17C, CEP170B, TOR4A, ISOC2, NEURL3, SZT2, HLA-A, PFN1, CRABP2, ZNF891, ANKRD52, MLXIP, CDX1, BLTP2, MLF2, ADAMTSL4, ZNF493, SNX30, ANKFY1, FOXP1, CLEC2D, SLC45A3, PLA2G4F, ZSWIM8, GSTP1, OSBPL7, SNRPB, TRAF3IP2, TRANK1, LDLR, NR1D1, ZNF654, MASP2, RPS17, PPP1R15A, EMC8, COPS6, TAF10, PSENEN, ZFP3, MAP1LC3B, AJM1, TIFA, PSTPIP1, MAN2A2, ACER2, GLUL, RPS6KA3, WSCD1, SDC4, RRAD, GUCA2A, ZNF623, NVL, MDH2, PPP1R10, PTAFR, GRINA, BNIP3L, GEM, RPL13A, TTLL10, MUC3A, TUFT1, PIP5K1C, FYCO1, RASD2, MFAP4, ATP6V1H, VDAC1, CXCL3, GPRIN1, DOCK6, PATL1, RAB11FIP4, KDM4B, PRKG2, UBE2K, TNFRSF11A, MEPCE, GPR35, SH3BGRL2, VSIG10, TNFRSF12A, TIMM13, PPP1R12B, HES4, NUDC, MAPK1IP1L, RBP5, RCAN1, PRR13, NYNRIN, MUC1, PARL, SACK1F, TYRO3, ZBTB4, KRT17, ZNF514, PGPEP1, PKD1, PTPRB, AKAP3, LRP5, PSMB4, ELFN2, RBM7, PRSS3, CRACD, GBE1, ZFP36, JUN, CAPN15, IRF7, TRAPPC6B, RDH13, SPTBN5, AREG, ANO6, PYROXD2, NR2C2, ATP13A2, FBXO41, RPAP1, S100A11, SF3B2, BID, USP14, VAMP8, GFPT1, JMJD7-PLA2G4B, DGKE, RPL37A, VAPA, ZNF302, EDN2, ZNF740, SHMT2, CDKN1A, CYSTM1, ZNF813, FASTKD1, TTC7A, NEURL1B, COA7, CYP2B6, PTGES, ZNF512B, HOXA9, SMPD3, RRAS2, CHST2, RPS27A, USP54, S100A14, GATA6, RPL18A, PFDN2, SPINT2, ZNF721, ELOVL5, SPTB, NFKBIA, MFAP3, BRPF3, KRT18, TUBB, UBE2Z, H2AC11, HIF1A, DNAJB6, ARAP1, PBX4, ACACB, WEE1, ZC3H7B, LDAF1, RNF145, FXYD5, RND1, TBC1D13, SMIM3, ENO2, CYB561D1, ETV6, GCOM1, RANBP9, PABPN1, KIFC3, LMNTD2, INTS1, PDE9A, TAP2, KREMEN1, DCAF15, CPLANE1, DNASE1, MIS12, FCGBP, DNHD1, SLC36A1, TMEM94, CDA, HNRNPA3, PRKAB2, MAMDC4, TBL1XR1, TPGS1, ENC1, SLC16A1, TSPAN1, PPP2CA, PLCXD2, PIH1D1, SYT7, TFG, PHRF1, PLPP2, RPS6KC1, PHKA2, ANG, TRAM2, ZSCAN30, SERTAD2, GGCT, RHBDL2, CCDC88C, FOSL1, SOD2, LRATD2, ZSWIM3, PER1, CBR1, CRYBG3, BAD, TIMM17B, CHMP4B, RTN3, FGFBP1, ABHD3, GJB3, KLHL36, CLCN2, COMTD1, RPS19, TOP1, SPRTN, CCNI, BICD2, EHBP1L1, OAZ1, POM121, TMPRSS6, BCL3, NAMPT, RAB3D, ACTB, RNF186, TUBA3D, ATP6V1A, ANKRD11, SDCBP, RNF213, UGCG, PTPN12, CSPG4, MAST2, C6orf136, FAM53B, SLC35E2B, SLC6A19, ST13, MAPKAPK3, TECPR2, SEMA7A, RGS2, ZC3H12A, EEF2K, CHDH, ZNF862, SGSM2, PSMA2, DOP1A, TOPORS, SCD5, TRPV1, NFKB1, CEACAM5, BCL6, ABR, CXCL2, LMTK1, MYO9B, ABCB11, MED22, ACOT11, TRIP11, PDAP1, MTMR3, RPL7A, CAMK2D, H2AC13, SPTBN2, AMIGO1, PAFAH1B3, ISX, NCAPD2, PLEK2, CPEB4, THBS1, GNB2, POLG, TPRA1, CLMN, UBAP1L, RHEB, AKAP13, STX10, ALDH1A3, DLL4, RAB18, NFKBIB, IBA57, BRF2, CX3CL1, PRPF31, PITX2, PLB1, SDCBP2, ANAPC2, MUC6, ATP2A3, ARPC5L, PLCG1, HSBP1L1, MMP14, RUSC2, MAVS, TSC2, TMED7, ZNF846, AQP5, GPM6B, NOP9, WASL, AQP11, MAFK, SOCS7, SSH1, PTBP3, CCL15, NAA40, B4GALT3, PHLDB2, AXIN2, PLEKHM2, DENND4B, RPL38, EDF1, PSMC3, KIF21B, ISG15, SHROOM1, BAZ1A, IGSF5, PSME1, IL6R, UNC119, BIK, GRAMD1B, EEIG1, TIMP1, HMGB2, GADD45B, GOLT1A, FEZ2, NLRX1, CAMKK2, HNRNPDL, TMEM41A, IQCE, PICALM, DRD1, C2CD4B, ACVR1B, KDELR2, RPS9, B3GALT5, RPS15, MICAL2, DUOXA1, LGALS9, CDC42BPB, NFE2L2, RAB11FIP5, PGBD2, VAMP5, CNNM3, SRF, MCF2L, CA9, ALCAM, GIGYF1, NEDD4L, LAMTOR2, SLC22A13, CTSZ, PDE4C, MGAT5, WDTC1, UBE2A, H3-3B, STAB2, CCDC93, FRY, ARFIP2, KSR1, MAST3, RAB21, HSD17B10, PHLDA2, TGFBI, ZBTB40, H1-10, GNAS, SERPINE2, MIB2, POLR2J, JUNB, BBC3, C11orf86, ZNF664, NPTN, MTF1, NFKBID, KIAA0513, B4GALT1, IRGQ, TRIP10, ZNF124, MEGF11, TLN2, CDC42BPG, RGL4, GPR17, PLAUR, LARGE1, RAC1, TEP1, ECHS1, RALGAPA2, RTL6, AP3S2, EPHA10, CDX2, CHD9, UBR4, PHETA1, NOCT, PLAC9, NCOA5, TMCO4, TMEM87B, CYP26B1, IRAK1, RAP1GAP2, HAS3, XPO6, UPK3A, KLHL42, TMEM238, PLLP, EHMT2, ISG20, MPRIP, ZC3H12C, CXCL8, MZT2B, PPP1R14D, PRDM16, KCNC4, SEMA6C, MYRF, SARM1, CD24, TBC1D10A, KCNK1, ATP1B1, OVOL1, RNF126, PLOD2, RNASE1, CD52, MYOM1, NWD1, GAN, DPY19L3, MAPK9, HCFC1R1, LTBP3, CUL7, NIPAL3, EXT1, PDLIM1, ARMCX4, GAB2, SLC26A2, BTBD9, HTR2B, ELAVL1, HMGA1, GCN1, LSMEM1, PLXNA3, ARPC4, LPIN3, NAPEPLD, DBNDD2, CASP8AP2, BTAF1, MTHFR, TMEM184A, RFLNA, DAPK1, SLC26A3, PDXK, LCMT2, CLIC1, STARD10, CLDN12, FASN, ZNF518A, RAB2A, AEBP2, ZNF175, RPS3, ZNF276, MTNAP1, ABCD1, KDELR1, FEM1B, AGPAT2, TCIM, PTGER4, WIPF3, ADGRL1, UVSSA, NHERF2, NIPAL1, FSIP2, NPHP4, PFDN6, DDAH1, EIF3K, UBXN1, RPL28, MLH3, KDSR, CEP192, CCDC57, TFPI, DCST2, RNF43, KRCC1, CYTH3, SCAMP3, PDXP, PHYKPL, RPL19, HSD3B1, LCN2, AKR1B15, SLPI, ZNF75A, REG4, AUP1, MYOM3, FDPS, RGP1, SLC25A15, DGKD, ERRFI1, SDR42E1, CORO7, SPPL3, MAP3K14, ATP6V1G1, POLE, RAB25, ARPC1A, SGMS1, RARRES1, SLC22A23, PPP1R3G, TUBAL3, GABARAPL2, RXRA, RPS28, RNASEL, NPIPB15, RASSF5, TNFRSF9, GALNT10, MKNK2, ARHGEF37, QPCT, PRRG1, EVPL, CHAC1, RPL3, ICAM1, CEBPB, CD44, TM6SF2, MLLT6, ERH, KHNYN, PABIR2, MCRIP1, CXCL1, ZNF395, PRDX3, USP40, BAHCC1, ATP5MC2, CD99, RTN4, PDLIM5, DUSP10, NR1H4, FSCN2, PXDC1, MYCBP, MZF1, VPS13D, CXCL6, NATD1, DENND1C, PLK3, PSKH1, CCDC91, HERC1, RHOB, MYADM, MIEF1, MTHFD2, TMEM41B, CDIPT, SMS, HSPA1A, FBXL18, BRI3, LSM14A, UNC119B, SMIM24, ZNF488, TECPR1, SMG6, NOMO2, TMED10, PCNX3, ATP6V1F, RPS5, SPAG7, ECT2, EDC3, AXL, GCH1, SELENOH, SLC25A22, DDIT4, LHFPL2, TMEM229B, NPC2, IFITM3, UFL1, P2RY2, FOXM1, NUAK1, DRAM1, ANKS6, TAB2, LRCH4, MT-CO2, TSTD2, GPR153, SLX4, CHRNA10, PAM, ZNF552, RPLP1, ZGPAT, DGKQ, PPP1R15B, PTPRF, FBP1, PPP3R1, ZSCAN20, CLTA, SLC9A3, SEC24C, FBXO9, JPT1, PLCD3, PCDH1, EBP, SLC5A3, CSTB, KMT2D, ARL4C, PMS2, ZHX3, RPS15A, CPSF6, UBE2B, SREBF2, MTCL2, PSD3, HPS6, NOS2, PDIA3, FHIP1B, MYO9A, MDK, LRRFIP1, CDH1, MAPRE3, LMAN1, ZNF646, LYN, RTL10, ZDBF2, PSAT1, ELF4, PLEKHA6, ASPHD1, ARFIP1, PRR5L, PARVA, ZBTB37, FMO4, KDM4A, ZNF710, SET, MCM3AP, PNPLA6, C22orf23, TRIM16, SLC1A5, BLOC1S1, C1orf226, MGAT3, DIP2C, MIER3, SRCAP, MRPL14, COMMD4, BARX2, IL18BP, MUC12, STX11, ALDH2, BHLHE40, ETHE1, CASZ1, RAPGEF1, BAMBI, CCSER2, DDX39A, SOX12, EREG, TNFAIP3, HBEGF, ARHGEF11, MARCKSL1, IFNGR1, AGAP1, EIF4EBP1, NDUFB10, HTR1D, ZNF274, WDR83OS, TRA2B, TMPRSS3, CHERP, RANBP6, ABHD6, PARD6B, NENF, SETD1B, SLC4A2, CCDC9B, LETM1, TET3, MT1E, MAPKBP1, PGD, RPL35, NKX3-1, MAP2K1, ZFAND5, TPP1, CPEB2, ICE1, B4GALNT3, DAB2IP, UNC13B, KIF7, SNTB1, ASTE1, TSC22D1, EPHA2, LACTB, ZNF44, SYT5, GPI, TNIP1, ACOX2, SLC45A4, ATP11A, MMP25, AFTPH, ZNF383, CLEC18B, PPARA, TLK1, KLF13, TSPAN3, OTUD1, GADD45A, DUSP5, LGALSL, NDUFA5, UBE2M, NDST1, KIF1B, TMCC1, SNX15, ZBTB25, BRD3, ATP2A1, SECTM1, AVIL, UBE2S, CCL2, FBXL15, MSANTD3, CEL, CFL1, SLCO1B3, NCKAP1, RIC8A, QTRT1, AKT2, PRRC2C, MTPN, TAOK2, MRPS6, ADM, RNF123, HNRNPD, OTUB1, ZFC3H1, CACNA1D, SPG21, HPX, POLR1H, PIM3, CSNK2B, REXO1, CST3, SCARF1, RBSN, MT-ND4L, UBE2H, ZXDC, HECTD1, LIMS2, ECE1, DGCR8, MT-CYB, IDH3G, PPP1R35, FAM53C, RPL8, RPL36, ETV7, ZFTA, TNFRSF10D, ERLEC1, YOD1, MYL9, SLC24A1, LAMP1, IRF1, LTO1, ZFP91, HDGF, ATF3, MIDEAS, CCN2, KIF1C, NBEAL1, INO80C, CAMTA2, FAM234A, MLANA, OPLAH, PCF11, RPS19BP1, MYZAP, PAK1, IGFL1, ZMPSTE24, DSC2, HM13, ATXN7L3, PLEKHH1, ABCA2, AGPAT3, CANX, PNPO, ME1, DCTN1, PML, MTERF1, ARHGAP42, RGMB, RUSF1, TMEM171, TIPARP, HIBADH, TAF3, RBM20, PGP, ACVR2B, YWHAZ, TBC1D16, IFNGR2, C2CD2, LRRK1, SKP1, PPP1R3D, NCEH1, ZNF823, UBE2D1, ZBED4, ZNF696, MLEC, DHRS4L2, IQCN, ITPR3, PREP, SNX19, RASSF10, HEATR4, TMEM250, CDC50A, RECQL5, XYLT1, POLR2A, PHLDB1, UBTF, UBAC2, ZNF770, FGF19, MEGF8, HOMEZ, CBX6, FSTL3, CCDC124, CLCN7, LLGL1, HNRNPR, BABAM1, RAB11FIP3, TOMM40L, ABL1, PRDM1, APRT, FTL, TANC2, ALPK1, CTDNEP1, HLA-E, NTHL1, COA8, ETS1, CAD, MAPK8IP3, PPP1R11, TXNRD1, TRAF1, ZNF217, TNF, CHD3, SACK1H, PDZD2, LIMD1, ZNF561, DNAJC14, BAIAP2L2, BCL2L1, CSF1, RAB12, PLEC, ATP7B, USP34, ZNF445, SBDS, RHOD, WASHC4, H6PD, NSD1, CAB39, TNFAIP2, FBXO32, HEBP1, RABAC1, NAA10, ADRB1, TRPV2, BHLHE41, TAX1BP3, ABHD14B, UNC5B, PIN1, ZNF708, CDC42EP5, KCNG1, USP10, UBQLN1, OSBPL5, CYP1A1, ZBED1, DSTN, PPARGC1B, COTL1, HTR6, PSMB2, YWHAG, DPM2, SMCR8, RAC2, NFKB2, B4GAT1, TMBIM1, PCBP2, TARDBP, TLN1, ZCCHC14, STX19, GRAMD4, SNRNP48, GASK1B, SAMD13, MICOS13, HJURP, SPCS1, PRKD3, CDV3, ZNF605, FURIN, CHMP2B, ATP6AP2, SFI1, PCBP4, JRK, GSKIP, SMIM5, DNMBP, ST3GAL4, HECA, INAVA, BCL9L, INPP5J, SLC25A34, NABP1, PIM1, SLC9A8, ADAM22, HSPBP1, DNAH1, DRC10, MAP2K3, GPAA1, COL5A3, SLC2A1, ZNF16, COQ10B, BBLN, KCNF1, CEBPD, PDZK1IP1, LIF, SACK1E, TTYH3, RYBP, ZNF496, MYO18A, COX8A, SLC30A7, ZNF160, SHISAL1, SAMD12, SRSF2, TMOD3, KLHL31, PSMA1, PHLDA1, FOXO1, KCNMB3, MMP24, PEAK1, RAP2C, MSRA, UBE2E3, CUTA, ACTG1, DGKZ, NCOR2, TRIM56, KMT2B, COX16, TONSL, CNN3, PSMB6, SPIN4, CMTM3, MORN1, ZFP36L1, GADD45GIP1, PRRC2B, OTULINL, NUB1, DDX20, AK4, WDR81, NDUFS6, CABLES1, POMT2, IL1B, PRRC2A, TNFSF9, SAP30L, GNB1, ELOB, MRPS35, REPIN1, CTDSP2, SERPINA3, RHOC, DISP1, KIF13B, NHSL3, NFKBIE, NFAT5, TRIM66, TNFAIP8, SYNPO, TMEM248, PHLDA3, KATNIP, STAT5A, ZNF253, STAG3, ARL5B, GUK1, HNF4A, TGFA, HNRNPC, SOX13, NR1I2, CAV1, MAB21L3, S100A16, ZBTB42, NBPF12, MIGA2, TUBGCP6, FAM217B, NINJ1, RAB1A, UPP1, DIDO1, PTGES3, PEX11A, C8orf74, UBE2G1, CLIP3, PLXNA1, RAD23B, VPS28, ZG16, ZKSCAN1, NF2, PELI1, GOLGA3, VKORC1, COX6A1, SLF2, ZNHIT1, NCOA7, SLC7A5, NTN4, GOLGA1, ZNF616, CD81, DNMT3A, MT-ND3, ZKSCAN3, ESRP2, EIF5A, LSS, DTX4, RPP25, CTIF, ARRDC3, NLRP2, ACVRL1, PITPNM1, CHST6, BNIP5, CERK, FLNB, CD74, SMIM22, GRK2, CD83, TRIM40, NFIB, FAM151A, DNAJC5, SPEN, ENGASE, EIF5, TAPBP, CCDC144A, CDC42EP2, ITPRIPL2, BPTF, PCSK6, SLC20A1, LASP1NB, TRIB2, RAB14, SLC44A4, RAD21, NICOL1, TUSC2, PPM1G, BCL2A1, CCDC85C, KHDC4, TOX3, MRPL28, ZNF428, CCL22, IMMT, NDUFAF3, MON1B, KLHL18, CLDN1, SH3RF3, HIPK2, RAB9A, RHOV, NTN1, RPL18, EPC1, TFCP2L1, IQANK1, RELA, ZNF510, ADCY9, CDC34, MARCKS, TRIM17, HOXB3, RPS2, FBL, FASTKD5, MAFF, DENND11, TEF, GDF15, RORC, TBC1D14, PITPNM2, RAB5A, PSMC5, ARPIN, ZNF417, MAX, TRIM15, GOLPH3, RPL27A, PERP, USP38, RCN3, MAT2A, SERF2, SQOR, BCR, SYPL1, HDGFL2, TNRC6A, RIPK2, PACS2, PPDPF, MT-ATP6, LRATD1, YEATS2, ZNF350, CBLC, LASP1, ADCY6, IRAK2, ZYX, MYH7, TTN, CA3, FAM50A, SRXN1, TOM1L2, NECTIN4, ID2, TFIP11, AMH, AP2S1, GPRC5C, ARTN, F3, RIMS3, SUDS3, IGFBP1, MOGAT2, CCND2, MINK1, POFUT3, RALA, ARL6IP1, ATP5F1D, INKA2, TSC22D3, AIP, CLCN5, SNF8, GALNS, ATP6V0B, MZT2A, SBF1, MRPL23, ARHGAP35, GPS1, ATXN1L, LRRC42, AGRN, LURAP1L, LSM4, KRT14, SMYD4, IGF1R, CTNNA1, RBPMS, BATF2, METTL26, RAP1B, KLK1, RBFOX2, DIP2A, SETD3, LAMA1, MYO6, VANGL1, CTSD, CMPK1, UBN1, MT-ND4, RAB13, USP22, CUL9, AGO2, FAU, HTT, KLF5, MAU2, PLEKHA2, SOWAHB, PNRC1, UBE2F, RPL13, COPE, SULT1C3, GPC4, ALDOA, FAN1, CEBPA, SMG5, HS3ST1, PDPK1, HIGD2A, RNF39, ARL14, STAU1, MMD, CCDC28A, ZNF836, LY75, UBE2I, TMEM33, KIF5A, TSEN2, CASK, SEC24B, CBX4, CUEDC1, RAB6A, TMEM164, HERC2, NUAK2, ZBTB47, PIP4K2B, PABPC1, QRICH2, C2CD4A, FKBP1A, VEGFA, NME3, ZNF106, MCU, HELZ2, S100A10, CLK1, ZZEF1, SLC25A25, ZBTB7B, ZSCAN25, PITPNM3, PPFIA4, C5orf15, TPD52, FCHSD1, KIF16B, SELENOK, SH3PXD2A, DDAH2, MAP3K8, DISP2, ATXN2, TAGLN, ZNF439, RB1, GNA12, ZFAND6, PINK1, STK3, PLEKHA7, TNRC18, RIN2, PIEZO1, STMP1, INTS3, MFNG, MUC13, SFN, ZSCAN31, CYCS, RSKR, G0S2, SLC2A6, TMEM208, SEC24A, C9orf78, CFAP410, STK39, NBPF20, EXOC7, EXTL3
Column: ppat.1008851.s009.xlsx-Sig_genes_Colon-GeneSymbol
Caption: a trend observed for all E. coli pathotypes or strains assessed (S1B Fig, S1and **S2**)  Differentially Expressed Gene Signature in HIEs.(XLSX)  Click here for additional data file

Paper: PMC7553275 (part 8 of 8)
